Paper: PMC2689649
Gene lists read by software from the paper's tables and supplementary files (Rummagene). Names were converted to human gene symbols, whatever the organism studied; row order is not kept.

Column: pgen.1000522.s004.doc-0-Gene
Caption: smallest fully characterized distant deletion implicated in the causation of a human genetic condition (**Table S2**)  Reported extragenic deletions in human genetic disorders.(0.11 MB DOC)  Click here for additional data file
Genes (13): ALX4 FOXC1 FOXL2 HBA2 HBB PAX6 POU3F4 SHOX SOST SOX3 SOX9 SRY TWIST1
